Paper: PMC13563191
Gene lists read by software from the paper's tables and supplementary files (Rummagene). Names were converted to human gene symbols, whatever the organism studied; row order is not kept.

Column: v1.xml-Table_2-Target
Genes (8): CD22, ERBB2, TNFRSF8, CD33, TF, CD19, TACSTD2, TNFRSF17
